Gene lists read by software from the paper's tables and supplementary files (Rummagene). Names were converted to human gene symbols, whatever the organism studied; row order is not kept.

Genes (8): GATA2, RUNX1, SPI1, PAX5, EPOR, GATA3, IL10, EGR1
Column: srep28082.nxml--Gene
Caption: amplify the ORF and which included restriction sites for BamH I and Xho I (**Table 1**)  Oligonucleotide primers used in this workG-CSFGATA2RUNX1EPORGATA3PAX5EGR1PU.1TNFαIL-1βIL-10MHC I18S rRNA

Paper: PMC4910102
